Source: Rummagene, which extracts columns of genes from supplementary tables. Genes are given as human symbols even where the study used another organism, and not in the table's order.

Genes (9): GLIPR1L2, TMEM14B, AOC1, GPR68, ZNF98, LINC02210-CRHR1, TARP, PLG, CCR5
Column: peerj-07-7534-s002.docx-1-mRNAs
Caption: mRNAs in blue and turquoise co-expression network modules were summarized in the Supplemental Information (**Tables S2**)  Supplementary Materials  Click here for additional data file

Genes (7): TKTL1, FOSL1, PTGER3, FAM111B, TRARG1, SEC14L2, DNAJB6
Column: peerj-07-7534-s002.docx-1-mRNAs_1
Caption: mRNAs in blue and turquoise co-expression network modules were summarized in the Supplemental Information (**Tables S2**)  Supplementary Materials  Click here for additional data file

Genes (5): SCN9A, DHRS13, KCNH7, CLEC1A, KIF6
Column: peerj-07-7534-s002.docx-2-mRNAs_1
Caption: mRNAs in blue and turquoise co-expression network modules were summarized in the Supplemental Information (**Tables S2**)  Supplementary Materials  Click here for additional data file

Paper: PMC6746216
